Paper: PMC9308677
Gene lists read by software from the paper's tables and supplementary files (Rummagene). Names were converted to human gene symbols, whatever the organism studied; row order is not kept.

Column: v1.xml-Table_1-Gene_ID
Genes (9): DNAJB11 HSP90B1 RPL13 RNH1 HSP90AB1 PDIA3 TUBA1C SPTBN1 HSP90AA1
